Paper: PMC3932972
Gene lists read by software from the paper's tables and supplementary files (Rummagene). Names were converted to human gene symbols, whatever the organism studied; row order is not kept.

Column: 1414-431X-bjmbr-47-01-00042.pdf-3-Gene_name
Genes (12): BIRC2, FAM219A, SNX16, CNTN4, OBP2B, DGCR6, SRD5A2, PET117, SNTN, MTCL1, BIRC3, HSF2BP
